Paper: PMC8562547
Gene lists read by software from the paper's tables and supplementary files (Rummagene). Names were converted to human gene symbols, whatever the organism studied; row order is not kept.

Column: nihpp-2021.07.05.451199v1.nxml--Symbol
Caption: Mass spectrometry sequencing identified a total of 140 proteins from these three DS-affinity fractions (**Table 1**)  DS-affinity autoantigens from Jurkat T-cells and their alterations in SARS-CoV-2 infectionVSACTC1ACTG1ACTN1ALDH18A1ANP32AANP32BANXA6ATP5F1BBZW2C1QBPCALM1CALM3CALRCAND1CAPRIN1CAPZA1CCT2CCT3CCT4CCT5CCT6ACCT7CCT8CDC37DDB1DDX39ADDX39BDHX15EEF1B2EEF1GEIF4A1EIF5A2FASNHDGFHIST1H1AHIST1H1BHIST1H1CHIST1H2AAHIST1H2BAHIST1H2BBHIST3H3HIST4H4HMGB1HMGCS1HNRNPA1HNRNPCL1HNRNPKHNRNPUHSP90AA1HSP90AB1HSP90B1HSPA4HSPA5HSPD1HSPH1HYOU1IPO5KPNB1LCP1LMNB1LSM8MAPRE1MCM2MCM3MCM4MCM5MCM6MYL6NACANASPNCLNPM1NUDT5P4HBPABPC3PCNAPDIA4PDIA6PFDN3POTEKPPPP1R7PPP2R1APRKCSHPRMT1PSMA1PSMA2PSMA3PSMA5PSMA7PSMA8PSMB3PSMB4PSMB7PSMC1PSME3PTGES3PTMARBBP7RPA3RPL22RPL5RPL6RPL7RPLP0RPLP2RPS3ARPS7SETSF3B3SNRNP70SNRPD2SNRPD3SRRTSRSF1SRSF3SRSF5SRSF7SRSF8SSBST13SYNCRIPTCP1TPM1TPM3TPM4TUBA1CTUBA3CTUBBUBA1VCPVIMVPS35XRCC5XRCC6YWHABYWHAEYWHAGYWHAHYWHAQYWHAZ
Genes (139): CCT6A, VIM, H1-5, YWHAB, H2BC3, RPA3, HSPD1, SRSF7, MCM3, H4C16, ACTN1, HNRNPCL1, RPL6, ALDH18A1, TPM1, HSPA5, LMNB1, SSB, MAPRE1, XRCC5, MCM5, FASN, H3-4, PSMA3, HSP90AB1, ST13, ATP5F1B, XRCC6, PRMT1, MCM4, SRSF1, SF3B3, HSPH1, UBA1, CDC37, HYOU1, PCNA, PDIA4, PSMA7, DHX15, CCT2, EEF1B2, PABPC3, CALM1, CAPZA1, RPL22, PSMA8, HNRNPA1, YWHAZ, PTMA, MCM2, ACTG1, YWHAG, PSMA2, SRSF8, DDB1, HSP90AA1, PTGES3, PSMA1, VCP, TPM3, CCT7, EIF5A2, PSMC1, BZW2, NACA, TUBA1C, H1-2, SRSF5, CCT4, TUBA3C, MYL6, CCT5, IPO5, MCM6, PSMA5, CCT8, RBBP7, CAND1, SRRT, SET, ACTC1, PSMB3, HMGB1, SRSF3, RPL7, YWHAQ, NASP, DDX39A, PPP2R1A, NPM1, HNRNPK, LCP1, CALR, H2BC1, LSM8, CALM3, CAPRIN1, DDX39B, SNRPD2, ANXA6, YWHAE, H2AC1, ANP32B, H1-1, HSP90B1, PSMB4, TCP1, EIF4A1, RPL5, VPS35, P4HB, CCT3, PSMB7, SNRNP70, TUBB, RPLP2, SNRPD3, RPS7, RPLP0, HMGCS1, YWHAH, KPNB1, EEF1G, ANP32A, HSPA4, HNRNPU, TPM4, NUCLEOLIN, PPP1R7, PSME3, NUDT5, HDGF, PRKCSH, VBP1, PDIA6, RPS3A, SYNCRIP, C1QBP
